Gene lists read by software from the paper's tables and supplementary files (Rummagene). Names were converted to human gene symbols, whatever the organism studied; row order is not kept.

Genes (57): NR3C2, LY96, EPS8L3, SNX7, CNGA1, BTNL8, TRIM22, UBE2E2, MALRD1, GSTM3, JAK2, TSHZ2, SCP2, MAGI3, MAGI1, ACOT11, PSMA1, PRAG1, CDH17, RPUSD3, MROH7, ZNF117, ANO10, MACO1, RALGPS1, NAMPT, DAPK2, ABCG2, CD48, UGT2B17, PDE3B, NCKAP5, CYP2C18, SLC35G1, CYP2C19, MYO1D, HSD3B1, ERV3-1, CAPN13, FMO5, CYP3A5, KYNU, EXOSC10, FHIP1A, SMAP2, HEPH, CUBN, XYLB, DBT, EXOC6B, ABCD3, SCIN, HNF4G, ATR, ZEB1, DST, SCFD2
Column: media-1.xlsx-CMU_Lenient-Gene_Name

Genes (11): EPS8L3, UGT2B17, XYLB, JAK2, HSD3B1, MACO1, GSTM3, NAMPT, RPUSD3, SCIN, DBT
Column: media-1.xlsx-CMU_Stringent-Gene_Name

Genes (17): CD2AP, AADAC, EPS8L3, CYP2C18, CUBN, VPS13A, PEG10, SCLT1, XYLB, PEX1, ALOX15B, RPUSD3, GSTM3, UGT8, CYP3A5, ERVW-1, NAALADL2
Column: media-1.xlsx-GSE57945_Lenient-Gene_Name

Genes (5): EPS8L3, CYP3A5, RPUSD3, CUBN, CYP2C18
Column: media-2.xlsx-15_retrotransposon_loci-Gene_Name

Paper: PMC12191107
